Source: Rummagene, which extracts columns of genes from supplementary tables. Genes are given as human symbols even where the study used another organism, and not in the table's order.

Genes (8): GAPDH, GPBAR1, IL1B, IL6, NR1H4, NR1I2, TNF, VDR
Column: bladder-12-e21200036.nxml-Table_S2-Homo-_gene

Paper: PMC12308114
